Paper: PMC10847616
Gene lists read by software from the paper's tables and supplementary files (Rummagene). Names were converted to human gene symbols, whatever the organism studied; row order is not kept.

Column: main.nxml-Table_2-Gene
Genes (9): NRAS, RRAS2, RELA, MFN1, GAPDH, TSC2, GSK3A, SLC25A46, ATG5

Column: mmc1.xlsx-Supplementary_material_1-id
Genes (130): TAFAZZIN, UBC, CTTN, HUWE1, PRKN, BNIP3L, MAP1LC3C, TOMM22, RPS27A, SP1, FZD5, ATG13, ARFIP2, MAP1LC3A, SNX30, SLC25A5, USP30, PINK1, PARL, MUL1, MARK2, TOMM7, VPS13D, CAMKK2, FIS1, RIMOC1, MITF, PTGS2, CSNK2B, MAP1LC3B, JUN, FUNDC1, RNF41, EIF2AK3, SPATA18, ATG3, CISD2, ATP13A2, SPATA33, TBK1, MAP1LC3B2, GABARAP, RHOT2, RAB7B, TIGAR, ULK2, ATG9B, MAPK8, ATG7, GSK3A, SREBF1, MTERF3, FUNDC2, AMBRA1, LRBA, CSNK2A1, TOMM40, MFN1, UBB, FOXO3, KRAS, HRAS, VPS13C, HTRA2, RB1CC1, ATG5, BECN1, RRAS, CTSK, GABARAPL2, FBXO7, TSC2, UBA52, TP53, ATG2A, SRC, BNIP3, ATF4, TOMM70, USP36, HK2, HTT, SLC25A46, RELA, GABARAPL1, OPTN, SQSTM1, ULK1, PARK7, RAB7A, FBXW7, SREBF2, PHB2, TOMM5, TOMM6, ATG4B, DNM1L, RETREG1, NRAS, CDC37, TOMM20, OGT, MRAS, ATG9A, FBXL4, WIPI2, RRAS2, HIF1A, ATG12, ATP5IF1, WIPI1, SLC25A4, SNX7, PGAM5, BCL2L1, TFE3, ATG4D, ATG14, CSNK2A2, GBA1, HDAC6, WDR45, MFN2, WDR45B, RHOT1, TSPO, CERS1, ATG2B, VDAC1, HAX1
